Paper: PMC4352187
Source: Rummagene, which extracts columns of genes from supplementary tables. Genes are given as human symbols even where the study used another organism, and not in the table's order.

Column: 11899_2014_Article_246.nxml--Gene
Caption: hematologic etiology and disease outcome [79•], and scientists have eagerly moved in this direction [**1**]  SNP association studies of survival outcomes following HCT since 2007CTLA-4CT60THBDLCTIL2, IL6R, FAS, EDN1, TGFB1 NFKBIAIL17AIL6FLT3IL10IL1RNIL1ATLR9NOD2/CARD15NOD2CCR5VDRFCGR3AKIRKIR2DS1CYP2C19CYP2B6CYP3A5GSTM1GSTA2ABCC3ABCG2MTHFR
Genes (23): IL6, GSTM1, CYP3A5, TLR9, LCT, CCR5, IL17A, CYP2C19, VDR, IL10, IL1A, IL1RN, FCGR3A, KIR2DS1, GSTA2, THBD, ABCG2, CYP2B6, FLT3, NOD2, CTLA4, MTHFR, ABCC3
